Paper: PMC11589678
Source: Rummagene, which extracts columns of genes from supplementary tables. Genes are given as human symbols even where the study used another organism, and not in the table's order.

Column: 41467_2024_54173_MOESM4_ESM.xlsx-Fig_1_Sup_Fig_3_MiST_score-Prey
Genes (51): ARHGEF18, HSPA2, PIGR, GAPDHS, PCCB, ORM2, APOA4, CAMP, C1QC, PCCA, APOC4, GC, SLIT3, C4BPB, C5, HRG, C7, C4B, C8A, IGFALS, C4A, SERPING1, C1R, APOE, APOL1, C3, AMY2B, VWF, C6, CP, CLU, CFP, ACTG1, PF4, ITIH4, BNC2, SAA4, C1QB, C1QA, S100A9, PLG, IGL, IGLL5, C8B, C1S, WASHC5, AMBP, C4BPA, IGLL1, C9, SPP2

Column: 41467_2024_54173_MOESM4_ESM.xlsx-Fig_1_Sup_Fig_4_Metascape_ORAa-MyList; 41467_2024_54173_MOESM4_ESM.xlsx-Fig_1_Sup_Fig_4_Metascape_ORAa-Gene_Symbol
Genes (42): C3, C7, HSPA2, C1S, C1QA, S100A9, C9, SERPING1, APOL1, CP, PCCA, C4BPB, IGL, SAA4, C6, GAPDHS, CFP, IGLL1, C8B, C4A, C4B, APOC4, IGLL5, WASHC5, C5, CLU, C1R, IGFALS, C1QC, APOA4, SPP2, C8A, CAMP, PCCB, PF4, C4BPA, PLG, ORM2, APOE, AMBP, GC, C1QB

Column: 41467_2024_54173_MOESM4_ESM.xlsx-Sup_Fig_2_AE-DIA_z-score-Gene_names; 41467_2024_54173_MOESM4_ESM.xlsx-Sup_Fig_2_DIA_LFQ_PCA-Gene_names; 41467_2024_54173_MOESM4_ESM.xlsx-Fig_1_Vplot_DIA100_SLO-GFP-Gene_names; 41467_2024_54173_MOESM4_ESM.xlsx-Fig_1_Vplot_DIA100_SLO-SCPA-Gene_names
Genes (127): A2M, C8A, HRG, CALML5, KRT78, APOD, SPP2, FGA, CAMP, SBSN, HRNR, AZGP1, KRT17, PCCA, ARG1, ITIH2, CP, APOA4, ORM2, KRT14, APOH, SERPINA1, C5, APOC3, C6, APOC4, PRSS3, CD5L, TF, C8G, PCCB, CLU, IGL, PLG, HPR, PRDX2, FN1, IGLL1, GAPDH, JUP, WDR87, C1QC, KRT2, RBP4, ITIH4, KRT6A, PON1, KRT10, C1QA, APOE, KRT77, HP, F2, LPA, KRT16, APOA2, C4A, GC, KRT5, IGFALS, C1R, C9, FGB, OCRL, C4BPA, PLXDC2, SERPINA3, LBP, APOL1, FLG2, APOC2, PIGR, CFH, FGG, CRP, ARHGEF18, PPIA, DSC1, VWF, JCHAIN, APOA1, F9, TTN, SERPINB12, TTR, GAPDHS, DST, VTN, ATP9A, DSP, APOB, C4B, FLG, C7, WASHC5, C1S, PROS1, C4BPB, DCD, APOC1, GSN, CETP, ALB, SERPING1, KNG1, KRT9, HPX, SAA4, AHSG, BNC2, SLIT3, DSG1, KRT1, STATH, C8B, CFB, C1QB, S100A9, TGM3, EML6, SERPINF2, CFP, CASP14, S100A8, AMBP, C3, KPRP

Column: 41467_2024_54173_MOESM4_ESM.xlsx-Fig_2_Vplot_DDA10_SLO-GFP-Gene_names; 41467_2024_54173_MOESM4_ESM.xlsx-Fig_2_Vplot_DDA10_SLO-SCPA-Gene_names; 41467_2024_54173_MOESM4_ESM.xlsx-Sup_Fig_5_VplotDDA100_SLO-GFP-Gene_names; 41467_2024_54173_MOESM4_ESM.xlsx-Sup_Fig_5_VplotDDA100_SLO-SCPA-Gene_names; 41467_2024_54173_MOESM4_ESM.xlsx-Sup_Fig_5_Vplot_DDA50_SLO-GFP-Gene_names; and 1 more
Genes (131): APOD, APOA2, ORM2, SERPINB12, ICA1L, KRT14, SERPINA1, JUP, APOC4, F2, LBP, SAA4, STATH, JCHAIN, KRT10, CASP14, C9, CFB, CFH, C5, FN1, IGLL1, KRT78, C3, CALML5, C1QB, WDR87, TTR, VWF, KRT9, SBSN, DSC1, F12, APOC2, C1R, IGFALS, C4B, KRT2, EML6, SERPINF2, CAMP, TF, C4BPA, HRG, KPRP, F9, C4BPB, C1S, AHSG, FLG, KRT17, KRT77, ALB, RBP4, C8B, PCCB, GSN, GSDMA, APOE, APOA1, SERPING1, PROS1, PRH1, CFP, TTN, PCCA, C1QA, APOH, FGG, S100A8, APOA4, PLG, APOL1, ITIH4, VTN, SLIT3, KRT5, ITIH2, KRT1, GAPDHS, CLU, AMBP, DSP, HPR, GAPDH, LGALS7, C7, C1QC, C4A, KRT4, FGB, CD5L, KRT16, APOC3, PIGR, FLG2, ARG1, PRDX2, AZGP1, HPX, KRT80, CRP, KRT13, SERPINA3, PRSS3, DST, LPA, KNG1, S100A9, SPP2, PLXDC2, BNC2, TGM3, ANXA1, APOC1, APOB, GC, C8G, CP, A2M, HP, FGA, HRNR, PON1, DMBT1, KRT6A, C8A, CETP, DCD, C6, DSG1
